Paper: PMC9884829
Source: Rummagene, which extracts columns of genes from supplementary tables. Genes are given as human symbols even where the study used another organism, and not in the table's order.

Column: fonc-12-969032.nxml--E3
Caption: on the effects of lncRNA interactions with the UPS on NSCLC is shown in **Table 2**  The interaction between lncRNAs and UPS in NSCLC(when a protein acts as two roles, the two charts were merged)TRIM16MDM2NARFCRLsFBXO11USP4Uchl3FBW7USP22BMI1USP21SCFβ-TrCPUSP8
Genes (7): BMI1 FBXO11 FBXW7 KITLG MDM2 NARF TRIM16
